Paper: PMC9961998
Gene lists read by software from the paper's tables and supplementary files (Rummagene). Names were converted to human gene symbols, whatever the organism studied; row order is not kept.

Column: nanomaterials-13-00724.nxml--Adsorbent
Genes (5): ADCY1, ADCY2, CEL, ADCY3, ADGRL3
